Paper: PMC12623762
Source: Rummagene, which extracts columns of genes from supplementary tables. Genes are given as human symbols even where the study used another organism, and not in the table's order.

Column: 41598_2025_24080_MOESM1_ESM.pdf-0-Gene
Genes (11): ALKAL1, FRY, HTR2A, INCENP, KDM8, PDE6C, TLL1, TTLL8, VANGL1, WSCD1, ZNRF3

Column: 41598_2025_24080_MOESM1_ESM.pdf-1-Gene
Genes (10): ABCA4, CWF19L2, DLG2, EPAS1, FCRL1, FNDC3B, MUC22, SKA3, TRPS1, TRPV3

Column: 41598_2025_24080_MOESM1_ESM.pdf-2-Gene
Genes (21): ABHD2, ACR, AHNAK, ALKAL1, ARSA, ASRGL1, FRY, GALNT9, HTR2A, INCENP, ITPR1, RB1CC1, SCGB1D2, SCGB1D4, SCGB2A1, SCGB2A2, SHANK3, SRRM3, SUMF1, TLL1, TTLL8
